Source: Rummagene, which extracts columns of genes from supplementary tables. Genes are given as human symbols even where the study used another organism, and not in the table's order.

Genes (12): IL2, IL4, IL13, IL7, CCL5, IL15, IL6, CXCL10, CCL2, IL10, IL5, IL3
Column: v1.xml-Table_3-MARKER; v1.xml-Table_4-Marker

Paper: PMC3243487
